Gene lists read by software from the paper's tables and supplementary files (Rummagene). Names were converted to human gene symbols, whatever the organism studied; row order is not kept.

Genes (5): BCL11A ALB HBB CEP290 TTR
Column: 40259_2024_Article_654.nxml-Table_2-Target_locus

Paper: PMC11055778
